Paper: PMC5638936
Source: Rummagene, which extracts columns of genes from supplementary tables. Genes are given as human symbols even where the study used another organism, and not in the table's order.

Column: 41598_2017_Article_13133.nxml--Unnamed_5
Caption: genes selected by different Cox models in different real datasets were shown in Tables 8–**11**  The selected genes obtained by different methods in GSE26389CREMEIF4H*PMM2HIST1H1A*SNF8MEF2DPSMD4KDM5AHAT1RAD21
Genes (5): BCL2A1, HIC2, HS3ST2, FABP3, PTCH2
